Source: Rummagene, which extracts columns of genes from supplementary tables. Genes are given as human symbols even where the study used another organism, and not in the table's order.

Genes (1553): AAAS, AASS, ABAT, ABCA12, ABCB8, ABCF3, ABCG1, ABHD11, ABHD15, ABHD18, ABRACL, ABTB1, ACACB, ACKR3, ACOT4, ACP1, ACP3, ACSF3, ACTB, ACTN1, ACVR1B, ACVR2B, ADA, ADAM8, ADAMTS14, ADAMTS2, ADAMTSL1, ADAP1, ADGRF5, ADSS2, AFF1, AFF4, AFG1L, AFG2A, AFP, AGMAT, AGMO, AGPAT3, AGPAT5, AGTRAP, AIF1L, AKAP9, AKIRIN2, AKR1C2, ALDH3A2, ALG10, ALG2, ALG3, ALG8, ALMS1, ALOX12B, ALPK1, ALS2CL, ALX3, AMOTL1, AMPD2, AMT, ANGEL2, ANGPTL1, ANK2, ANKHD1-EIF4EBP3, ANKLE1, ANKRA2, ANKRD27, ANKRD45, ANKRD6, ANO3, ANP32B, ANXA6, ANXA7, AP2A1, AP3M1, APBB1, APBB1IP, APCDD1L, APOBEC3B, APOLD1, ARAP1, ARFGAP1, ARFGEF1, ARFIP1, ARHGAP1, ARHGAP11A, ARHGAP20, ARHGAP22, ARHGAP4, ARID2, ARID3B, ARID4B, ARL10, ARL13A, ARL16, ARL5A, ARNT2, ARPIN, ARRDC1, ARSA, ARSJ, ASIP, ATF1, ATG2B, ATG4D, ATL3, ATOSA, ATOX1, ATP1A1, ATP1B3, ATP5MJ, ATP5MK, ATP6AP2, ATP6V0B, ATP6V0D1, ATP6V0E2, ATP6V1E2, ATP8B1, ATXN3, ATXN7, B3GALT5, B4GALT3, BAIAP3, BAMBI, BCAP31, BCAR3, BCDIN3D, BCL2A1, BCL2L12, BDNF, BEAN1, BEND4, BFSP1, BICRAL, BIN1, BIN2, BLOC1S1, BMERB1, BMP7, BOC, BORCS7, BORCS8, BPIFB3, BRAF, BRMS1, BRMS1L, BRPF1, BST1, BTBD1, BTBD16, BTG3, BTN2A2, BUB1B, BYSL, C11orf52, C11orf68, C12orf43, C15orf62, C1QTNF6, C1orf162, C2, C22orf39, C2CD4B, C2orf15, C4BPB, C5AR2, C5orf34, C6orf136, C6orf62, C8orf76, CABP4, CACNG4, CALCB, CALM2, CALM3, CAMSAP1, CAMSAP3, CAPG, CARD11, CASC3, CASD1, CASP4, CASP8AP2, CASQ2, CASTOR1, CAVIN2, CBX6, CCDC107, CCDC146, CCDC152, CCDC158, CCDC24, CCDC6, CCDC66, CCDC8, CCDC88B, CCDC9B, CCND3, CCNQ, CCRL2, CCT4, CCT8, CD109, CD14, CD177, CD1C, CD200R1, CD209, CD248, CD300LB, CD3D, CD3E, CD55, CD9, CDC25C, CDC37L1, CDC42, CDC42EP4, CDC50B, CDC5L, CDCA7L, CDH10, CDH3, CDK12, CDK6, CDKL3, CDKN1A, CDKN3, CDNF, CEACAM4, CEBPB, CENPC, CENPK, CENPU, CEP135, CEP295, CEP350, CEP41, CEP57, CES3, CFAP20, CFDP1, CFL1, CHI3L2, CHML, CHN1, CHRNA7, CHST10, CHST15, CHSY1, CHTF18, CIART, CIT, CKLF, CLCN2, CLIC4, CLIP4, CLMB, CLPTM1, CLYBL, CMTR1, CNIH3, CNPY2, COA1, COA6, COG1, COL19A1, COL4A5, COPB2, COPE, CORO1A, CORO1B, COTL1, COX5B, CPD, CPNE2, CPSF4, CPSF7, CRABP1, CRB1, CREBL2, CRELD2, CRYBG1, CSAG1, CSNK1A1, CSRNP1, CSRP1, CSTB, CT45A3, CTDSP2, CTIF, CTU1, CWC15, CWC27, CXCR3, CXCR6, CYB5R3, CYB5R5, CYBB, CYGB, CYP2A7, CYP39A1, CYP4A11, CYTH1, CZIB, DAB2, DACT3, DARS1, DBN1, DCAF1, DCAF12L2, DCAF13, DCAF6, DCAF7, DCK, DCTN6, DCUN1D3, DDB1, DDIAS, DDIT3, DDIT4L, DDX1, DDX11, DDX46, DEDD, DEFB126, DENND10, DERL2, DET1, DGKG, DGKH, DGKI, DHFR, DHRS7B, DHX37, DIPK1A, DIPK2A, DKKL1, DLG5, DLL3, DLX3, DMAC2L, DMD, DMRT2, DMXL1, DNA2, DNAAF11, DNAJB11, DNAJB5, DNAJC1, DNAJC10, DNAJC24, DNAJC9, DNHD1, DNMT3A, DOCK8, DOLK, DOLPP1, DOP1A, DPF2, DPF3, DRAM2, DRC9, DRG2, DSTN, DTWD2, DUSP19, DUSP2, DUSP26, DUSP6, DUSP8, DYNLT2, DYNLT4, DZIP1L, E2F7, EAF1, EBF4, EDARADD, EDF1, EEF1A1, EEPD1, EFCAB13, EFCAB7, EFHC2, EGF, EGLN3, EHD3, EID1, EIF2AK2, EIF3A, EIF3B, EIF4A2, EIF5, EIF5AL1, ELL3, ELOB, EMC2, EMC8, EML4, EMSY, ENDOG, ENTHD1, EP400, EPB41L4A, EPHA1, EPN2, ERBIN, ERCC4, ERCC6L, ERGIC1, ERGIC2, ERGIC3, ERICH6B, ERLIN2, ERV3-1, ESF1, ESRRG, EVA1B, EVI2B, EWSR1, EXOC3, EXOSC6, EXT1, F11R, FAAP100, FABP5, FAM110D, FAM120AOS, FAM13A, FAM13C, FAM161B, FAM163A, FAM171A2, FAM180B, FAM185A, FAM20A, FAM229B, FAM50B, FAM8A1, FBL, FBN1, FBXL19, FBXL6, FBXO28, FBXO38, FBXO43, FBXO8, FBXW9, FCF1, FCGR3A, FCN1, FDX1, FER, FFAR2, FGFR2, FHIP2B, FIGN, FILIP1L, FIMP1, FJX1, FKBP1B, FKBP3, FLCN, FLG, FMR1, FNDC5, FNDC7, FOLH1, FOXB1, FOXJ2, FOXK2, FOXO4, FPGT, FRMD4B, FRMD8, FSTL3, FSTL5, FUBP1, FUNDC1, FUOM, FUT4, FUT7, FUT8, FUT9, FUZ, FZD8, FZD9, GABARAP, GABBR2, GABRQ, GADD45A, GADD45G, GALNT1, GALNT13, GANC, GBP1, GCNT4, GDF15, GDPD2, GEMIN7, GIMAP2, GIMAP4, GIN1, GIPC3, GJA1, GJA4, GJA5, GLCE, GLG1, GLS2, GMDS, GMPS, GNA11, GNAO1, GNAS, GNB3, GNB5, GNPNAT1, GORASP2, GPC2, GPHN, GPR135, GPR137B, GPR142, GPR153, GPR17, GPR4, GPR85, GPX1, GPX4, GPX8, GRAMD4, GREM2, GRIK5, GRIN3A, GRK5, GRWD1, GRXCR2, GSDMA, GTF2A1, GTF2H4, GTF3C3, GTPBP10, GTSE1, GXYLT1, GYG1, GZF1, H2BC9, H4C2, H4C3, HACL1, HAGH, HAUS3, HBE1, HCFC1, HCLS1, HDAC10, HDDC3, HDHD3, HDLBP, HEATR5B, HECTD1, HEPH, HERC2, HLA-A, HLA-DPB1, HLA-DQB2, HLA-DRB1, HLCS, HMGA1, HMGA2, HMGCR, HNF4G, HOMER3, HRAS, HRCT1, HSF2BP, HSPA2, HSPB1, HSPB7, HSPD1, HSPH1, HTR1A, HUNK, HYAL1, HYAL2, HYDIN, HYOU1, ICMT, ID1, ID4, IFFO1, IFNGR2, IFT25, IGF1, IGF1R, IGF2BP1, IGF2BP2, IGFBP7, IL10RB, IL13RA2, IL17RC, IL18, IL1RAP, ILF3, IMMP2L, INAFM2, INPP5A, INPP5K, INSM1, IRAG1, IRAK1, IRF2BP2, ISG15, ITGA1, ITGA8, ITGAV, ITPRID2, ITPRIP, JAK2, JAM3, JHY, JMJD8, JRK, JUNB, JUND, KANK1, KANK3, KANTR, KAT2B, KATNBL1, KBTBD12, KCNB1, KCNE1, KCNH7, KCNIP3, KCNK4, KCNK6, KCNMA1, KCNS1, KCTD18, KDELR1, KHDC4, KIAA0753, KIAA1328, KIAA1549, KIF14, KIF21B, KIF22, KIF3C, KIFC3, KISS1R, KLF12, KLHL11, KLHL13, KLHL14, KLHL25, KLHL26, KLHL30, KLLN, KPNA1, KRABD4, KRT86, KRTAP2-2, KRTAP21-3, KRTAP8-1, KYNU, LAMA2, LAPTM4B, LARGE1, LCA5, LCE2A, LCE3A, LCE4A, LCE6A, LDB1, LDLRAD2, LEF1, LEFTY2, LEKR1, LGALS2, LGALS3BP, LHX6, LHX9, LMNB1, LNPEP, LONRF3, LOXL1, LOXL4, LPAR2, LPIN1, LPIN3, LPO, LRFN5, LRG1, LRRC15, LRRC34, LRRC53, LRRC7, LRRC75A, LRRCC1, LRRN4CL, LSG1, LTA, LTB4R2, LTC4S, LY6G5B, LY6G5C, LYLDT1, LYNX1, LYPD8, LYPLA2, LYRM4, LYZ, MACF1, MACROH2A2, MAD2L1, MAD2L1BP, MAGEA12, MAGED4B, MAN1A2, MAN2B2, MAP2K4, MAP4K4, MAPK1, MAPKBP1, MARCKS, MARF1, MAT2A, MBIP, MBNL2, MCF2L2, MCM2, MDFIC, MEA1, MED17, MEDAG, MEF2D, MEFV, MEGF9, MEIOB, MEN1, METAP1D, METTL22, METTL6, MFN1, MFNG, MFSD1, MGARP, MGRN1, MGST2, MICALL2, MICOS13, MICU2, MID2, MIDN, MIER1, MINDY1, MINDY2, MINDY3, MIPOL1, MITF, MKLN1, MKRN3, MLKL, MLLT10, MME, MMP28, MNDA, MOB1A, MOK, MPEG1, MPHOSPH8, MPP2, MPP4, MPV17, MPZL3, MRC1, MRGPRF, MROH5, MRPL14, MRPL19, MRPL2, MRPL3, MRPL44, MRTFA, MSGN1, MSL2, MSL3, MSRB1, MT-CYB, MT1F, MTCL2, MTFMT, MTFP1, MTHFD1L, MTHFD2, MTMR1, MTMR11, MYCL, MYEOV, MYO1B, MYO1G, MYO7A, NAF1, NAGPA, NAPB, NAT10, NATD1, NAV2, NAV3, NBPF12, NCKAP5L, NDFIP1, NDUFAB1, NDUFB1, NECTIN2, NECTIN4, NEDD4L, NEFL, NEIL1, NEK4, NELL2, NENF, NEURL1B, NEURL2, NFATC2IP, NFE2L1, NFKB1, NFKBIA, NFKBIB, NFXL1, NHS, NKG7, NKX2-1, NLRC4, NLRP9, NME2, NMNAT3, NNAT, NOC2L, NOC3L, NOG, NOL10, NOL11, NOL7, NOMO3, NOSTRIN, NOXA1, NPAS3, NPAS4, NPC1, NPC2, NPL, NPM1, NR1D2, NR1I3, NR2F2, NRBF2, NRK, NSMAF, NT5DC1, NT5DC2, NTHL1, NTSR1, NUDCD3, NUDT17, NUDT8, NUMA1, NUMB, NUP155, NUP50, NXPH4, OAZ1, ODAD3, OGA, OGDH, OIP5, ONECUT2, OPHN1, ORMDL2, OSGIN2, OXCT1, P2RY8, P3H4, P4HTM, PACC1, PAFAH1B2, PAGE1, PAGE2B, PAK1IP1, PAK2, PALLD, PAQR3, PAQR7, PARK7, PARP1, PASK, PATZ1, PAX6, PAX8, PAXBP1, PBK, PBRM1, PCBD2, PCDH7, PCDHA4, PCDHGA3, PCDHGB6, PCF11, PCNP, PCNX2, PCOLCE, PCP4, PCP4L1, PCTP, PDCD11, PDCD6, PDE2A, PDGFA, PDGFRB, PDIA4, PDK3, PDLIM1, PDXK, PDXP, PDZD8, PEA15, PEG10, PERP, PEX1, PFDN5, PFDN6, PGM3, PHF12, PHF2, PHOX2B, PI4K2A, PI4KA, PIF1, PIGM, PIGO, PIGX, PIK3C2G, PIK3CA, PIK3R5, PIP4K2A, PIP5K1C, PJVK, PKN2, PLA2G15, PLA2G5, PLA2G7, PLAAT4, PLAT, PLD5, PLEC, PLEK2, PLEKHA1, PLK4, PLPP1, PLPPR1, PLVAP, PLXNA4, PM20D2, PNMA8C, PNO1, PNPLA2, PNPLA8, PODN, POLB, POLE2, POLR1G, POLR2M, POLR3B, POLR3E, POLR3G, POMP, POPDC2, POTEE, POU2AF3, POU2F2, PPAN-P2RY11, PPARD, PPFIBP2, PPHLN1, PPIL1, PPM1A, PPP1CA, PPP1R14A, PPP1R18, PPP1R3G, PPP2R1A, PPP2R3B, PPP4R3B, PRAC2, PRDM13, PRDM14, PRELP, PRIM2, PRKAB2, PRKAG2, PRKCH, PRKD3, PRKN, PRKRIP1, PROCA1, PRPH, PRR36, PRRT3, PRSS36, PSD4, PSEN1, PSIP1, PSMA1, PSMA4, PSMB1, PSMC4, PSMG3, PTCD2, PTGDR, PTGFRN, PTHLH, PTK2, PTP4A1, PTP4A3, PTPN14, PTPN2, PTPRA, PTPRT, PTPRZ1, PVALB, PVRIG, PWWP2A, PYCR1, PYGM, QSOX2, RAB1A, RAB29, RAB2B, RAB3GAP2, RAB7B, RABEPK, RABGAP1, RABL6, RAD23A, RAD51C, RAD52, RALGPS1, RALYL, RARG, RASGEF1A, RASGEF1B, RASGRP2, RASSF3, RB1CC1, RBBP6, RBM12, RBM4, RBM43, RBM47, RBM8A, RCN3, RCOR2, RCSD1, RDH11, RELCH, REP15, REXO1, REXO5, RFLNB, RFNG, RFX4, RFX5, RFX7, RGL1, RGN, RGS11, RGS19, RGS4, RHBDF2, RHOB, RHOBTB3, RHOG, RIMKLA, RIMS3, RINL, RIOX2, RNF112, RNF113A, RNF130, RNF170, RNF214, RNF216, RNF38, ROPN1B, RPA1, RPL10A, RPL11, RPL13A, RPL15, RPL26, RPL28, RPL30, RPL39, RPL4, RPL8, RPL9, RPN2, RPRD1A, RPRD2, RPS10, RPS13, RPS15, RPS5, RPS6, RPS6KA4, RPS6KL1, RPS7, RRAGB, RRAGC, RRM2B, RRP36, RRP9, RSL24D1, RSPH3, RSRP1, RTN4RL2, RUBCNL, RUMY2, RUNDC1, RUNX2, RWDD2A, RYBP, RYR2, RYR3, SACM1L, SAMTOR, SAPCD2, SASS6, SAXO4, SBF2, SBSPON, SCAF8, SCAI, SCAMP1, SCHIP1, SCN1B, SCP2D1, SCRN2, SCYL1, SDC3, SDF2L1, SDR42E1, SEC14L2, SEC24A, SEC24C, SEC61A1, SEC61B, SEL1L2, SEL1L3, SELP, SEMA3G, SEMA7A, SENP2, SEPHS1, SEPSECS, SEPTIN14, SERHL2, SERP1, SERPINA6, SERPINF1, SERPINH1, SF3A1, SF3B3, SF3B6, SFPQ, SGCG, SGPP1, SH3BP1, SH3BP2, SHANK1, SHMT1, SHROOM3, SIAE, SIL1, SIM1, SIN3A, SIN3B, SIPA1L1, SLC12A7, SLC13A4, SLC16A4, SLC16A7, SLC20A2, SLC25A19, SLC25A43, SLC25A5, SLC26A2, SLC26A5, SLC28A3, SLC29A4, SLC2A1, SLC35E1, SLC35F6, SLC37A2, SLC38A5, SLC39A9, SLC47A2, SLC50A1, SLC5A3, SLC6A20, SLC8A1, SLC9A7, SLFNL1, SMAGP, SMC1A, SMC2, SMC3, SMC4, SMCHD1, SMG1, SMIM15, SMIM30, SMURF2, SMYD5, SNAI3, SNRNP35, SNRNP40, SNRPD1, SNX3, SNX33, SOCS2, SPARC, SPART, SPATA25, SPDL1, SPDYE2, SPECC1, SPEF2, SPINK8, SPMIP4, SPMIP8, SPRY2, SPRYD7, SRD5A1, SRD5A2, SRGN, SRPRB, SRPX2, SRSF1, SRSF9, SRXN1, SSC5D, SSR2, SSR3, SSX5, ST8SIA4, STAB1, STAMBPL1, STAT5B, STAU2, STBD1, STIP1, STK16, STK33, STRN3, STT3A, SUGT1, SUMF1, SUMO3, SUPT16H, SUPT20HL2, SUPT4H1, SUPT6H, SURF1, SUSD3, SV2C, SYNE1, SYNGR4, SYNJ1, SYNPR, SYT13, TADA1, TAF11L14, TAF1D, TAGLN, TAMALIN, TANC1, TANK, TAPBP, TARBP2, TBC1D1, TBC1D17, TBC1D25, TBX15, TCEA1, TCEAL1, TCEAL9, TCF3, TCIM, TCP11L2, TECPR2, TENM4, TESC, TET1, TEX10, TFAP2A, THAP10, THOC3, TIA1, TIMELESS, TIMM22, TIMM23B, TIMM8A, TIMM8B, TIPE3, TJAP1, TJP1, TK2, TLCD4-RWDD3, TLE2, TMED2, TMED6, TMEM132A, TMEM132C, TMEM145, TMEM150A, TMEM150B, TMEM156, TMEM167A, TMEM171, TMEM175, TMEM184B, TMEM204, TMEM214, TMEM216, TMEM219, TMEM233, TMEM235, TMEM240, TMEM253, TMEM258, TMEM39B, TMEM47, TMEM50A, TMEM60, TMEM63C, TMEM68, TMEM87B, TMF1, TMIE, TMSB10, TNFAIP6, TNFRSF14, TNFRSF19, TNFSF13B, TNIP1, TNIP3, TNKS, TNS3, TNXB, TOGARAM2, TOM1L2, TOMM34, TOMM70, TOP2B, TOP3A, TP53RK, TP53TG5, TPD52L1, TPM1, TPM2, TPP2, TPPP, TPST1, TPST2, TRAF3IP2, TRAPPC13, TRIM27, TRIM33, TRIM37, TRIM4, TRIM5, TRIM73, TRIM74, TRIP13, TRMT11, TRMT112, TSC22D3, TSEN2, TSHZ1, TSKU, TSLIG2, TSPAN11, TSPAN3, TSPAN5, TSPOAP1, TSPYL2, TSR3, TST, TTF1, TTLL3, TTLL7, TTYH3, TUBB, TUBE1, TUBG2, TUBGCP3, TWIST1, TXN2, TXNDC12, TYROBP, TYW3, UAP1L1, UBA2, UBE2D3, UBE2J2, UBE2M, UBTD2, UBXN2B, UCHL1, UCMA, UCP1, UFM1, UIMC1, ULK2, UNC45A, UNC5B, UQCC2, UQCR10, URM1, USP1, USP4, USP46, USP8, UTP14A, UTRN, UXS1, VAMP2, VAMP5, VDAC3, VDR, VGF, VHL, VN1R1, VPS13B, VPS29, VPS36, VPS37C, VRK1, VSX2, VXN, WARS1, WDFY2, WDR35, WDR45B, WDR49, WDR6, WDR64, WDR75, WDR90, WDR91, WDTC1, WFDC13, WHRN, WIF1, WIPI2, XDH, XRN1, YIPF2, YJU2B, YPEL1, YTHDC1, YTHDF1, YWHAH, ZBED8, ZBTB12, ZBTB34, ZBTB7B, ZC2HC1A, ZC3H6, ZC4H2, ZCCHC10, ZCCHC2, ZCCHC3, ZCWPW2, ZDHHC12, ZDHHC19, ZDHHC3, ZDHHC7, ZFAND1, ZFHX2, ZFYVE19, ZKSCAN2, ZKSCAN3, ZMYM2, ZMYND19, ZNF18, ZNF195, ZNF200, ZNF213, ZNF22, ZNF230, ZNF236, ZNF251, ZNF266, ZNF280C, ZNF302, ZNF318, ZNF32, ZNF335, ZNF362, ZNF385A, ZNF407, ZNF410, ZNF442, ZNF490, ZNF501, ZNF502, ZNF507, ZNF514, ZNF527, ZNF543, ZNF556, ZNF561, ZNF566, ZNF572, ZNF573, ZNF616, ZNF621, ZNF624, ZNF626, ZNF654, ZNF670, ZNF687, ZNF697, ZNF700, ZNF704, ZNF708, ZNF713, ZNF726, ZNF74, ZNF740, ZNF775, ZNF793, ZNF844, ZNF852, ZNF860, ZNF888, ZSCAN26, ZSCAN29, ZSCAN5A, ZXDB, ZXDC, ZYX
Column: aging-14-203807-s003.xlsx-Sheet1-Unnamed_3
Caption: m6A modification clusters using the “limma” package and took the intersection (Figure 5A and **Supplementary Table 4**)

Genes (1561): ABCB11, ABCB8, ABHD18, ACBD7, ACCS, ACKR1, ACKR2, ACOT4, ACP2, ACSF2, ACSL5, ACTA2, ACTL8, ACVR2B, ADAM15, ADAMTS10, ADAMTS12, ADAP1, ADAR, ADCY3, ADCY5, ADD2, ADD3, ADRB2, ADRM1, AGAP1, AGAP2, AGO2, AGO3, AGTRAP, AIDA, AIMP2, AIRIM, AK1, AKAP3, ALDH1L2, ALG14, ALG3, ALKBH5, ALKBH7, ALS2CL, ALYREF, AMOTL1, AMPD2, AMT, ANAPC13, ANGEL2, ANGPT1, ANKMY2, ANKRA2, ANKRD17, ANKRD26, ANKRD28, ANKRD49, ANKRD61, ANO1, ANO4, ANPEP, ANXA1, ANXA2, AOPEP, AP2S1, AP5S1, APOL1, APOL4, AQP11, ARB2A, AREL1, ARHGAP15, ARHGAP27, ARHGAP42, ARHGEF39, ARID2, ARL10, ARL4C, ARL5B, ARMC12, ARMCX5-GPRASP2, ARPC3, ARPP19, ARRB2, ASAH1, ASB9, ASGR1, ASIC1, ASPM, ATAD5, ATF4, ATG101, ATG2A, ATG9B, ATIC, ATP13A1, ATP1A4, ATP2A2, ATP2C1, ATP5MJ, ATP6AP1, ATP6AP2, ATP6V1E1, ATP7B, ATP9A, ATPAF2, ATXN7L3B, AURKC, AVPR2, AXIN1, B2M, B3GAT2, B4GALT6, BABAM1, BAHD1, BARD1, BBC3, BBX, BCAT1, BCCIP, BCKDHA, BCL2, BCL2L13, BCL6B, BCORL1, BFSP1, BICD2, BIN2, BLTP1, BLVRA, BMP5, BNIP2, BOD1, BOLA2-SMG1P6, BORCS6, BRD1, BRPF1, BRSK1, BRWD1, BTC, BTNL8, BYSL, C11orf96, C14orf180, C17orf75, C19orf44, C1QBP, C2, C21orf58, C3AR1, C3orf70, C4BPB, C5orf22, C6orf58, C8orf76, CA3, CABYR, CACNA2D3, CACNB1, CACNG7, CALHM6, CAMSAP2, CAPN11, CASKIN2, CASP12, CASR, CASZ1, CAVIN1, CCAR1, CCDC120, CCDC127, CCDC138, CCDC14, CCDC157, CCDC163, CCDC185, CCDC197, CCDC59, CCDC66, CCDC68, CCDC71L, CCDC85A, CCL11, CCL14, CCL18, CCL25, CCL8, CCM2L, CCNA2, CCNB1IP1, CCND2, CCR1, CCS, CCT6B, CD163, CD180, CD247, CD248, CD34, CD68, CD72, CD79B, CDA, CDC23, CDC42BPA, CDC42EP1, CDC6, CDC73, CDH24, CDH5, CDK5, CDS1, CDS2, CDX1, CELSR3, CEP57, CEP72, CEP85, CFAP299, CFH, CFL2, CHAC2, CHCHD7, CHD7, CHERP, CHKA, CHPT1, CHRM3, CHRNA7, CHST12, CHUK, CIITA, CITED1, CKAP2L, CKLF, CKM, CKMT2, CLEC3B, CLIP2, CLIP3, CLOCK, CLU, CMTM3, CMTM5, CNDP2, CNIH1, CNOT4, CNOT6, CNTN5, CNTNAP1, COA5, COL14A1, COL24A1, COL26A1, COL4A6, COLGALT2, COMMD1, COPB2, COPE, COPS3, COQ4, COX19, CPAP, CPQ, CPSF3, CPXM2, CRACDL, CRAT, CRBN, CRIP1, CRISPLD1, CRISPLD2, CRMP1, CROT, CRYBB1, CRYGC, CSF1R, CSNK2A1, CSNK2A2, CSTB, CSTF2, CTCF, CTHRC1, CTNS, CTPS1, CTSA, CTSH, CUL5, CWF19L1, CX3CL1, CXCL1, CXorf65, CYB5R2, CYP1A1, CYP21A2, CYP24A1, CYP26B1, CYP27C1, CYP4A11, CYSTM1, DAAM1, DAD1, DAGLB, DAND5, DBI, DCAF15, DCLK1, DCPS, DCTD, DCXR, DDHD1, DDO, DDRGK1, DDX24, DDX27, DDX52, DDX54, DENND3, DENND4C, DENND5A, DERL2, DES, DHDH, DHODH, DHX30, DIS3, DLGAP2, DLGAP5, DLX2, DMKN, DNAH11, DNAJC25, DNASE2B, DNMBP, DOCK3, DOK3, DOP1B, DOT1L, DPCD, DPP3, DRAP1, DRC10, DRC12, DSCC1, DTD2, DTL, DTWD1, DUS4L, DUSP7, DVL3, DYDC2, DYRK2, E2F5, E2F7, E2F8, E4F1, ECI1, EDN2, EEF1G, EEF2, EFCAB11, EFNA2, EFR3B, EGFL7, EGR2, EHD2, EHD3, EHF, EIF2AK1, EIF3B, EIF3D, EIF4B, EIPR1, ELAC1, ELF2, ELN, ELP5, EMC10, EMG1, ENOPH1, ENOX1, EPHB2, EPHX2, EPPIN, ERI1, ESCO1, ETS2, EVA1A, EWSR1, EXD2, EXOC1L, EXOC7, EXOC8, EXOSC4, EYA3, EZH1, FAM111A, FAM120B, FAM13C, FAM162A, FAM219B, FAM222A, FAM234B, FAM32A, FAM3C, FAM81A, FANCB, FANCE, FASN, FBF1, FBL, FBXL13, FBXL18, FBXL20, FBXL4, FBXO22, FBXO36, FBXO6, FCGR2B, FCGRT, FDFT1, FEM1B, FEM1C, FETUB, FEV, FEZ1, FGD3, FGF13, FGF7, FHL2, FIP1L1, FKBP10, FKBP14, FKBP4, FKBP7, FLCN, FMC1, FMO4, FOLR2, FOXF2, FOXO1, FPGS, FPR2, FPR3, FRMPD3, FRYL, FUCA1, G2E3, GAB3, GABARAPL1, GABBR1, GABRA3, GABRG3, GADD45A, GALK1, GALM, GALNT2, GAR1, GARNL3, GART, GATAD1, GATC, GCN1, GCSAM, GCSH, GDF9, GDPD1, GEMIN6, GFPT1, GGTA1, GIMAP1, GIMAP2, GINS4, GLA, GLCCI1, GLT8D1, GLT8D2, GLUD1, GLUL, GLYATL1, GMEB1, GMPPA, GNAI2, GNAL, GNB1, GNG12, GNG7, GOLGA1, GOLGA7, GOLGA8H, GOLGA8S, GOLM1, GPHN, GPN2, GPR162, GPR179, GPR35, GPR62, GPR65, GPR84, GPR85, GPX8, GRIN2D, GRPR, GSPT1, GSTA1, GSTA2, GSTCD, GTF2E1, GUCY1B1, GYPE, H2AC25, H2AZ2, H4C16, HACE1, HADH, HAGH, HAPLN2, HAS2, HAS3, HAVCR2, HBA2, HBB, HCAR2, HCN3, HDAC7, HDDC3, HDGFL1, HDX, HEATR6, HEPH, HEY1, HEYL, HFE, HGF, HIC2, HIF1AN, HIGD1A, HILPDA, HIPK3, HIVEP3, HK2, HLA-DMA, HLA-DRA, HMCES, HMCN2, HMGB1, HMGB3, HMGN1, HMGN5, HNRNPA1, HNRNPA3, HNRNPU, HOOK1, HOXB6, HOXD13, HOXD8, HP1BP3, HROB, HSD17B6, HSF2BP, HSH2D, HSPA12B, HSPA4L, HSPB3, HSPB7, HTR2A, HTR7, HTRA1, HYAL3, HYI, IARS2, ICE2, IDH1, IDH3B, IDH3G, IFFO2, IFNA2, IGF2BP1, IGF2BP3, IGFBP5, IGLON5, IGSF9B, IL11, IL15RA, IL17RD, IL18BP, IL1R2, IL22RA1, IL4I1, ILF2, INO80C, INPP5J, INSL6, INSR, INTS1, INTS6, IP6K2, IPO4, IQCC, IRAG1, IRF3, IRF5, IRF7, ISG20, ISOC1, ISOC2, IST1, ITGA8, ITGA9, ITGB1BP2, ITIH5, ITPR1, ITPRID2, JDP2, JMJD1C, JPH2, JPH4, KANK1, KANSL1L, KAT5, KBTBD12, KCNAB2, KCNE2, KCNK13, KCNK2, KCNMB1, KCNQ4, KCNS3, KCNV2, KCTD1, KCTD6, KDM4D, KDM5C, KIAA0232, KIAA0586, KIAA0753, KIAA1191, KIF18A, KIF18B, KIF20B, KIF27, KIF5B, KIR3DL1, KLF14, KLF15, KLF2, KLF4, KLF8, KLHDC10, KLHDC2, KLHDC7B, KLHL11, KLHL21, KLHL23, KLHL28, KLHL30, KLHL35, KLRB1, KMT2D, KNTC1, KPNA4, KRABD2, KRABD3, KRT9, KRTAP8-1, LACC1, LAD1, LAMP5, LAMTOR2, LAMTOR3, LAMTOR4, LARP6, LARP7, LAT2, LAYN, LBR, LCLAT1, LCN9, LDAF1, LDB1, LDLRAD3, LEAP2, LECT2, LEMD3, LENG1, LFNG, LILRB4, LIMD2, LIN54, LIPA, LMBRD2, LMLN, LPAR2, LPP, LRFN3, LRIG1, LRRC1, LRRC17, LRRC32, LRRC4, LRRC45, LRRIQ4, LRTOMT, LSM2, LSM6, LTK, LURAP1, LY6H, LY9, LYG1, LYPLAL1, LYSMD1, LYSMD4, M1AP, MACF1, MACIR, MAD1L1, MAGEA3, MAGIX, MAGOH, MAMLD1, MANBA, MAP3K11, MAP3K8, MAPDA, MAPK13, MAPKBP1, MARCKSL1, MARVELD3, MC4R, MCOLN1, MCRIP1, MCTS2, MDFI, MDFIC, ME3, MECP2, MED12, MED19, MEF2A, MEF2C, MEGF10, MEST, MET, METTL17, METTL22, MFSD2A, MGAT1, MGAT2, MGP, MIA3, MIB2, MICAL1, MICALL1, MID2, MIEF2, MIEN1, MIF4GD, MIGA2, MIIP, MIS18BP1, MKRN1, MLKL, MMP17, MMP19, MMP9, MNAT1, MNDA, MOAP1, MOB4, MOGS, MORF4L2, MORN2, MOS, MPC1, MPHOSPH10, MPP3, MPP7, MPV17L, MRI1, MRPL17, MRPL2, MRPL27, MRPL28, MRPL34, MRPS18B, MRPS27, MRPS7, MS4A4E, MSRA, MTA1, MTCP1, MTMR4, MTNAP1, MTURN, MVP, MYC, MYCBP, MYL12A, MYL5, MYL6, MYL9, MYO18A, MYRF, NACA, NANS, NAP1L2, NAV3, NBEA, NBPF12, NCAPG2, NCKIPSD, NCR3LG1, NCS1, NDC1, NDUFB5, NDUFC1, NDUFV3, NECAB1, NECTIN2, NEFM, NEIL2, NEK10, NETO1, NEU1, NEU2, NEU3, NFASC, NFATC2IP, NFE2L2, NFIC, NFRKB, NGRN, NHEJ1, NHP2, NIBAN1, NIF3L1, NKX3-2, NLRC5, NLRP9, NOB1, NOC2L, NOL10, NOL12, NOP53, NOTCH2NLA, NPIPA9, NPIPB6, NPR1, NPR2, NPR3, NPY4R, NR1D2, NR1I3, NR2C2, NREP, NRTN, NT5C3A, NTAN1, NTRK2, NUBPL, NUDT16L1, NUMB, NUP133, NUP214, NUP37, NUP42, NUP58, NUSAP1, NXPE2, NXPE3, OAZ2, OCRL, ODF2L, OFD1, OGFOD1, OLFML2B, OR13C2, OR7C1, OSBPL1A, OSBPL3, OSM, OST4, OSTC, OSTF1, OTUB2, OTUD3, OTUD6B, OTULINL, OXA1L, P2RX1, P2RY13, P3H1, P4HA3, P4HB, PABIR3, PABPC1L2A, PACC1, PAICS, PAK6, PANO1, PAPOLA, PAPPA, PARD6B, PARG, PARP16, PAWR, PBRM1, PCBD2, PCCB, PCDH9, PCDHB8, PCDHGC5, PCGF1, PCIF1, PCNX3, PCNX4, PCYOX1, PCYT1B, PDCD6IP, PDIA3, PDIA6, PDPK1, PDPN, PDZRN3, PEX1, PEX16, PF4, PFAS, PGAM1, PGAM5, PGD, PGK1, PGRMC2, PHC2, PHETA2, PHF20L1, PHF3, PHF5A, PHF8, PHLDB2, PIGM, PIGU, PIK3C3, PIK3CD, PIK3R1, PIM2, PIM3, PINLYP, PIP5K1A, PJA2, PKD1L1, PKD1L3, PKMYT1, PLA2G12B, PLAC9, PLCB2, PLEK, PLEKHG2, PLIN3, PLLP, PLN, PLXDC2, PLXNA1, PLXNB3, PM20D2, PMEPA1, PNPLA6, PNPLA8, PODXL2, POGLUT3, POLD3, POLI, POLK, POLR1B, POLR1C, POLR3G, POM121, POM121C, PPARGC1A, PPFIA4, PPIB, PPM1E, PPP1R1A, PPP2CB, PPP2R2C, PPP2R2D, PPP4C, PPRC1, PRAG1, PRCD, PRDM5, PRDX4, PRELP, PRKD3, PRLR, PRODH, PROKR1, PROM1, PROSER2, PRR13, PRR14, PRR14L, PRR5, PRR5L, PRR7, PRRG4, PRRX1, PRSS16, PRSS3, PRSS53, PSAT1, PSMD1, PSMD9, PSTPIP2, PTAR1, PTDSS1, PTDSS2, PTGDS, PTGER3, PTGES3L-AARSD1, PTK2B, PTPN3, PTPRH, PTTG2, PTX4, PURG, PUS7, PXMP4, PYCR3, PYGB, QRICH1, QSOX2, QTGAL, RAB11FIP3, RAB14, RAB2A, RAB5A, RABGEF1, RAC2, RAC3, RAD1, RAD21L1, RAD54B, RAD54L, RAF1, RALGDS, RANBP17, RANBP3, RASAL3, RASD2, RASL10B, RASL12, RASSF3, RASSF5, RB1CC1, RBFOX3, RBM14, RBM14-RBM4, RBM3, RBM48, RBMS1, RBMS2, RBP5, RBSN, RCC1, RCCD1, RCN1, RDH16, RDM1, RDX, REEP2, REPS2, RER1, REV3L, RFC3, RFT1, RFX2, RFX7, RGL3, RGN, RGS10, RGS11, RGS6, RGS9, RHEBL1, RHOC, RIBC1, RIC8A, RIDA, RIF1, RIMKLA, RIN1, RIOK1, RNASE1, RNASE10, RNASE6, RNASEH1, RNASET2, RNF103-CHMP3, RNF130, RNF149, RNF182, RNF19A, RNF217, RNF8, RNMT, ROM1, RPAP1, RPAP3, RPGRIP1L, RPH3A, RPL29, RPL39, RPL4, RPLP2, RPP14, RPS19, RRP12, RSU1, RTN1, RTTN, RXFP1, RXYLT1, SACK1D, SALL2, SALL3, SAMM50, SANBR, SARAF, SATB2, SBSN, SCAMP2, SCFD2, SCMH1, SCNM1, SCRN3, SDC4, SDCBP2, SDE2, SDHC, SDSL, SEC22C, SEC23IP, SEC61G, SEL1L2, SELENOM, SEM1, SEPTIN10, SEPTIN3, SEPTIN6, SERPINB3, SERPINB7, SERTAD3, SEZ6, SGIP1, SGMS2, SGPP1, SGSM2, SH2B2, SH2D3C, SH3BGRL3, SHC1, SHCBP1, SHKBP1, SHMT1, SIAH3, SIGLEC1, SIGLEC11, SIRPB1, SIT1, SIX1, SKAP1, SKIC3, SLC12A2, SLC12A5, SLC12A9, SLC13A5, SLC16A2, SLC16A9, SLC17A5, SLC22A2, SLC25A11, SLC25A12, SLC25A19, SLC25A25, SLC25A35, SLC25A36, SLC25A39, SLC25A53, SLC27A1, SLC27A3, SLC2A12, SLC35B4, SLC36A4, SLC39A6, SLC39A9, SLC43A3, SLC4A1AP, SLC51B, SLC5A6, SLC6A3, SLC7A10, SLC8A3, SLC8B1, SLCO4C1, SLF1, SLF2, SLITRK1, SMAP1, SMAP2, SMC4, SMDT1, SMIM21, SMR3B, SMTN, SMUG1, SMYD3, SNAPC3, SNAPC5, SNED1, SNTB2, SNX1, SNX14, SOAT2, SOCS5, SOSTDC1, SOWAHB, SOWAHD, SOX1, SOX9, SP1, SP140, SP5, SPAG16, SPAG4, SPAG5, SPATA1, SPATA2, SPATA31D1, SPATA31F1, SPATS2, SPC25, SPDYE5, SPEN, SPG21, SPG7, SPIN4, SPIRE1, SPMIP9, SPNS3, SPON1, SPP1, SPRING1, SPRYD3, SPTBN5, SPTSSA, SQLE, SRBD1, SRCIN1, SRGAP2, SRM, SRPK1, SRPX2, SRRM1, SRRM3, SRSF10, SRSF9, SSR4, ST3GAL2, ST6GALNAC6, ST8SIA4, STAB1, STARD5, STARD6, STAT3, STAT5B, STBD1, STK25, STK38L, STMN2, STMN4, STN1, STOX1, STX17, STXBP3, STXBP4, SUB1, SULT1E1, SUPT20HL2, SUPT3H, SURF4, SVEP1, SYNE1, SYNGR2, SYP, SYT1, SYT16, SYT7, SYT9, SZT2, TAB1, TACC1, TACC2, TADA2A, TAF1B, TAF2, TAFA3, TAFA4, TAGLN3, TASP1, TBC1D1, TBC1D14, TBC1D16, TBC1D25, TBCC, TCEA1, TCEAL3, TCF21, TCF7L2, TCN2, TCTA, TCTN1, TDRD3, TEKTIP1, TENM2, TEX44, TFEC, TGFA, THAP6, THSD1, THSD4, THUMPD2, TIMCC, TINAGL1, TIPE3, TJP1, TK1, TKTL1, TLCD3A, TLCD4, TLN1, TLR1, TLR3, TLR5, TMA7, TMC6, TMCO4, TMED3, TMED8, TMED9, TMEM121, TMEM141, TMEM151B, TMEM163, TMEM183A, TMEM184B, TMEM209, TMEM222, TMEM236, TMEM248, TMEM256, TMEM41B, TMEM91, TMIE, TMOD1, TMPO, TMPRSS6, TMSB4X, TMX2, TNFAIP2, TNFAIP6, TNFRSF10A, TNFRSF4, TNFSF12, TNFSF8, TNIP3, TNNT1, TNRC18, TNRC6C, TNS3, TNS4, TOM1L1, TOMM5, TOP2A, TOR4A, TP53BP1, TP53I11, TPBGL, TPD52, TPPP3, TPSAB1, TPST1, TPT1, TRAM2, TRAPPC11, TRAPPC2, TRAPPC2L, TREM2, TREML1, TRIM13, TRIM35, TRIM43B, TRIM44, TRIM46, TRIM6-TRIM34, TRIM9, TRIOBP, TRIP10, TRMT13, TRMT61A, TRPM8, TSPAN13, TSPAN15, TSPAN2, TSPAN31, TSPAN6, TSPYL2, TSR1, TTBK2, TTC3, TTC33, TTLL12, TTLL7, TUBA1C, TUBB3, TWF2, TXLNG, TXNDC15, TXNRD2, TYW5, U2AF2, UBAP1L, UBE2E3, UBE2T, UBP1, UBR1, UBR4, UBXN6, UBXN7, UGT3A2, ULK3, UNC93B1, USP10, USP2, USP20, USP36, USP47, USP5, USP51, UTP11, UTP18, UTP20, UTP23, UXS1, VAMP4, VASP, VAT1, VAV3, VAX2, VMAC, VNN2, VPS41, VPS50, VWA8, WDCP, WDHD1, WDR12, WDR31, WDR33, WDR35, WDR38, WDR4, WDR45, WDR54, WDR91, WNK4, WNT10B, XPO6, XPR1, XRCC2, XYLB, YAP1, YDJC, YES1, YIPF1, YJU2B, YOD1, YPEL5, YTHDF1, YTHDF3, ZAP70, ZBED1, ZBP1, ZBTB37, ZBTB39, ZBTB7A, ZBTB7B, ZC3H11A, ZC3H12B, ZC3H12C, ZDBF2, ZDHHC13, ZDHHC23, ZER1, ZFAND2B, ZFP28, ZFP3, ZFP30, ZFR2, ZG16B, ZIM2, ZKSCAN1, ZMYM3, ZMYM4, ZMYM6, ZMYND15, ZNF112, ZNF19, ZNF215, ZNF22, ZNF268, ZNF280A, ZNF302, ZNF317, ZNF322, ZNF334, ZNF362, ZNF367, ZNF383, ZNF395, ZNF397, ZNF433, ZNF461, ZNF469, ZNF483, ZNF490, ZNF493, ZNF500, ZNF507, ZNF529, ZNF546, ZNF561, ZNF567, ZNF615, ZNF669, ZNF677, ZNF682, ZNF688, ZNF697, ZNF711, ZNF714, ZNF717, ZNF740, ZNF75A, ZNF791, ZNF793, ZNF81, ZNF888, ZNG1B, ZSCAN25, ZSWIM5, ZSWIM9
Column: aging-14-203807-s003.xlsx-Sheet1-Unnamed_4
Caption: m6A modification clusters using the “limma” package and took the intersection (Figure 5A and **Supplementary Table 4**)

Paper: PMC8791212 (part 2 of 10)
